Gene lists read by software from the paper's tables and supplementary files (Rummagene). Names were converted to human gene symbols, whatever the organism studied; row order is not kept.

Genes (10): STAT1 MMP9 IL6 PTGS2 TGFB1 JUN CXCL8 FOS CD4 NFKB1
Column: DataSheet1.docx-2-Gene

Paper: PMC12105548
